Paper: PMC11012285
Source: Rummagene, which extracts columns of genes from supplementary tables. Genes are given as human symbols even where the study used another organism, and not in the table's order.

Column: ijms-25-03937.nxml-Table_1-Gene
Genes (14): CCR1, CCR10, CCR2, CCR3, CCR4, CCR6, CCR7, CCR9, CXCR1, CXCR2, CXCR4, CXCR5, CXCR6, GAPDH
